Paper: PMC9507966 (part 2 of 3)
Gene lists read by software from the paper's tables and supplementary files (Rummagene). Names were converted to human gene symbols, whatever the organism studied; row order is not kept.

Column: 41594_2022_819_MOESM16_ESM.xlsx-Extended_Data_Fig_5d-gene_id
Genes (2110): A4GALT, AADAT, AAK1, ABHD13, ABHD17A, ABHD8, ABI1, ABLIM1, ABRACL, ACAA2, ACBD5, ACBD6, ACLY, ACO2, ACOT13, ACOT2, ACOT7, ACP6, ACSL4, ACSM5, ACTA2, ACTN1, ACTR3C, ACY1, ADAM10, ADAM12, ADAR, ADAT3, ADCK2, ADD3, ADGRG1, ADK, ADO, ADORA1, ADSS2, AEN, AFF1, AFF4, AFG3L2, AGA, AGO1, AGO3, AGPAT4, AHCYL1, AHI1, AIF1L, AIFM1, AIFM2, AIG1, AJUBA, AK1, AK3, AK4, AKAP12, AKIRIN2, AKR1A1, AKT1S1, AKTIP, ALAS1, ALDH3A2, ALDH3B1, ALDOA, ALG12, ALG9, ALKBH2, ALKBH5, AMDHD2, AMFR, AMIGO2, ANAPC11, ANAPC13, ANAPC15, ANAPC5, ANKHD1, ANKMY2, ANKRD13A, ANKRD2, ANKRD28, ANKRD29, ANKRD54, ANKS3, ANLN, ANO6, ANP32B, ANP32E, ANXA1, ANXA11, ANXA4, AP1S2, AP2B1, AP2S1, APBA3, APBB1IP, APEX1, APOBEC3B, APOBEC3C, APOL1, APOL2, APOL6, APOO, APPBP2, APPL1, ARF4, ARFGAP1, ARFGEF2, ARHGAP29, ARHGAP4, ARHGEF12, ARHGEF28, ARID5A, ARID5B, ARL14EP, ARL2BP, ARL3, ARL4A, ARL5A, ARPC1B, ARPC5L, ARPP19, ASAP1, ASAP2, ASB8, ASB9, ASCC1, ASF1A, ASL, ASNSD1, ASPH, ASPHD1, ASPSCR1, ASS1, ASXL1, ATF2, ATF7, ATF7IP, ATG10, ATG3, ATG5, ATG9A, ATIC, ATOH8, ATP1A1, ATP1B1, ATP23, ATP2B1, ATP5MG, ATP5PF, ATP6V0C, ATP6V1D, ATP6V1E1, ATP9B, ATRAID, ATXN10, AVPI1, AZIN1, B3GNT2, B4GALT1, B4GALT2, B9D1, B9D2, BAAT, BABAM1, BACC1, BACE2, BAG2, BAG3, BAIAP2, BAK1, BAMBI, BANF1, BASP1, BAZ1B, BBC3, BBLN, BCAM, BCAP31, BCAR1, BCAT2, BCL10, BCL2, BCL2L1, BCL2L13, BCL7A, BCL9L, BCLAF1, BDH2, BEST3, BET1, BEX3, BHLHE41, BICC1, BID, BIN1, BIRC3, BIVM, BLCAP, BLOC1S1, BLOC1S6, BLVRB, BMAL2, BMI1, BNIP3, BOK, BOLA1, BORA, BRAP, BRD2, BRD3, BRD4, BRD7, BRI3, BRI3BP, BRMS1, BROX, BSCL2, BTF3L4, BTG3, BTN2A2, BTN3A2, BUB3, BUD23, BUD31, BYSL, BZW1, C11orf24, C12orf57, C12orf75, C18orf32, C19orf12, C1GALT1C1, C1QTNF6, C1RL, C1orf122, C1orf21, C1orf216, C1orf35, C5orf24, C6orf120, C6orf132, C8orf33, C8orf58, CA12, CAAP1, CACNB3, CACUL1, CACYBP, CALD1, CALM3, CALU, CAMLG, CANX, CAPG, CAPN2, CAPRIN1, CAPZA1, CARD10, CARMIL1, CARNMT1, CASP4, CASP7, CAST, CAV1, CBR1, CBX3, CBX5, CBX6, CCDC112, CCDC148, CCDC47, CCDC50, CCDC51, CCDC6, CCDC71L, CCDC86, CCDC92, CCN3, CCN5, CCNB2, CCND2, CCND3, CCNQ, CCNYL1, CCPG1, CCS, CCSER2, CCT6A, CD151, CD164, CD276, CD2AP, CD47, CD68, CD70, CD82, CD9, CDC16, CDC20, CDC25B, CDC26, CDC34, CDC37, CDC40, CDC42, CDC42BPB, CDC42EP1, CDC42EP2, CDC42EP3, CDC42EP4, CDC73, CDCA7L, CDCA8, CDH16, CDH6, CDIP1, CDIPT, CDK1, CDK11B, CDK14, CDK2, CDK2AP2, CDK4, CDK6, CDK7, CDKN2C, CDKN2D, CDV3, CEBPB, CEBPG, CENPF, CENPM, CENPS, CENPW, CEP57, CERS2, CES2, CFAP20, CFAP298, CFAP410, CFAP68, CFL1, CFL2, CFLAR, CGNL1, CGREF1, CHCHD4, CHCHD5, CHFR, CHIC2, CHML, CHMP1B, CHMP4C, CHN1, CHPT1, CHRAC1, CHST7, CHST9, CIMAP1B, CISD1, CKB, CKS1B, CLCF1, CLCN3, CLDN2, CLDN3, CLIC1, CLIC4, CLINT1, CLIP1, CLN8, CLPP, CLTB, CMAS, CMBL, CMC4, CMSS1, CMTM3, CNBP, CNDP2, CNKSR3, CNN3, CNOT11, CNOT7, CNP, CNPPD1, CNPY2, COA6, COBLL1, COL4A2, COMTD1, COPB1, COPS3, COPS7A, COQ10A, COQ10B, COQ8B, CORO1C, COTL1, COX6C, COX7C, CPNE1, CPNE7, CPNE8, CPQ, CPSF6, CRB3, CRCP, CREB3, CREB3L2, CREB5, CREG1, CREM, CRK, CRLS1, CRTAP, CRYAB, CRYL1, CSDE1, CSGALNACT2, CSNK1A1, CSNK1E, CSNK1G1, CSNK1G3, CSNK2A1, CSRP1, CST3, CSTF1, CSTF3, CTBP1, CTHRC1, CTNNA1, CTNND1, CTNS, CTPS1, CTSA, CTSC, CTSL, CTSZ, CTTNBP2NL, CTXN1, CUX1, CXADR, CXCL14, CXCL5, CYB561, CYB561A3, CYB5B, CYB5D2, CYB5R1, CYCS, CYFIP2, CYLD, CYP20A1, CYREN, CYRIA, CYRIB, CYSTM1, DAB2, DAP, DAZAP1, DBF4, DBN1, DBNDD2, DCAF12, DCAF4, DCAF7, DCAF8, DCAKD, DCDC2, DCK, DCLK1, DCTD, DCTN5, DCUN1D1, DCUN1D5, DDB2, DDIT4, DDOST, DDX39A, DDX50, DEDD, DEDD2, DEF8, DEK, DENR, DEPDC1, DERA, DESI2, DEXI, DGAT1, DGKZ, DHCR7, DHDDS, DHPS, DHRS7, DHX34, DIDO1, DLC1, DLGAP4, DMAC2L, DMTN, DNAAF5, DNAH11, DNAJB1, DNAJB12, DNAJB9, DNAJC19, DNAJC3, DNAJC4, DNAJC9, DNASE1L1, DNASE2, DNM1L, DNM2, DNPEP, DOK4, DPH5, DPP4, DPYSL3, DPYSL5, DRAM1, DRAM2, DRC4, DTD1, DTD2, DUS2, DUSP23, DUT, DYM, DYNC1LI2, DYNLT2B, DYNLT3, EBAG9, ECHDC2, ECM1, ECT2, EDA2R, EEA1, EEF1A1, EEF1AKMT3, EEF1B2, EFEMP2, EFNA1, EGFR, EGLN1, EHD1, EI24, EID2, EIF1B, EIF2D, EIF3A, EIF3D, EIF4G1, EIF4G2, EIF5A, EIF5A2, EIF6, ELOA, ELOC, ELOF1, ELOVL1, ELOVL5, ELOVL6, ELP6, EMC8, EMC9, EMD, ENDOV, ENO1, ENO2, ENOX2, ENSA, EPB41L1, EPB41L2, EPB41L3, EPC1, EPCAM, EPHX1, EPN1, EPS8, EPS8L2, ERBB2, ERCC1, ERF, ERFE, ERI3, ERLEC1, ERLN, ERO1A, ERP29, ERVK3-1, ESCO1, ESD, ESRRA, ESYT1, ESYT2, ETF1, ETFRF1, ETV6, EVA1A, EVI2A, EXOC3, EXOC5, EZH2, EZR, F2RL1, FAABTP, FAAP20, FADS1, FADS3, FAF1, FAH, FAIM, FAM107B, FAM110B, FAM111A, FAM114A1, FAM174C, FAM177A1, FAM217B, FAM222B, FAM50A, FAR1, FARP1, FAU, FBXL12, FBXL3, FBXO5, FBXO7, FBXO9, FBXW4, FDX1, FGFR1, FGFR4, FGGY, FHL1, FHL2, FIBCD1, FILIP1L, FJX1, FKBP10, FKBP1A, FKBP2, FKBP5, FLNA, FLOT1, FLRT3, FLYWCH2, FMNL2, FNBP1, FNBP1L, FNDC3A, FNDC3B, FNTA, FOLR1, FOSL2, FOXJ3, FOXP1, FOXRED2, FRA10AC1, FSTL3, FTSJ3, FUCA2, FUNDC2, FXYD2, FZD2, G3BP1, G6PC3, GABPB1, GADD45A, GAL3ST1, GALE, GALK2, GALNT10, GALNT11, GALNT14, GALNT2, GAR1, GAS6, GBA1, GBP1, GCFC2, GCLM, GCNT3, GDE1, GEMIN8, GFM2, GFRA1, GFUS, GGCT, GGCX, GGNBP2, GGPS1, GGT1, GHITM, GINM1, GINS4, GIPC1, GLA, GLB1, GLIPR1, GLO1, GLRX, GLT8D1, GLTP, GM2A, GMFB, GMPR2, GNA13, GNAI3, GNB1L, GNB2, GNG11, GNG5, GNL1, GNL2, GNPNAT1, GOLGA4, GOLGA5, GOLGB1, GOLIM4, GOLM2, GOLPH3, GOLT1B, GORAB, GOSR2, GPANK1, GPATCH4, GPBP1L1, GPC1, GPCPD1, GPHRA, GPI, GPR108, GPR137, GPR160, GPRC5B, GPSM2, GPX1, GRAMD2B, GRB14, GRINA, GRK6, GSK3B, GSKIP, GSTM4, GTF2E2, GTF2F1, GTF2F2, GTF2H1, GTF2H2, GTF2H2C, GTF2I, GTF3C5, GULP1, GYG1, GYPC, H2AZ2, HACL2, HADHB, HAGH, HAGHL, HARS2, HAVCR1, HCCS, HCFC1R1, HDGF, HDGFL3, HDHD3, HDLBP, HEBP2, HERC4, HERPUD2, HES4, HES6, HHAT, HIGD2A, HIKESHI, HILPDA, HINT2, HLA-DRB1, HLA-F, HMGA1, HMGB1, HMGB2, HMGB3, HNRNPA2B1, HNRNPAB, HNRNPF, HNRNPH3, HNRNPK, HNRNPU, HNRNPUL1, HNRNPUL2, HOGA1, HOMER1, HOMER3, HOOK3, HOXA3, HOXA4, HOXA5, HOXB2, HOXB7, HP1BP3, HPRT1, HPS6, HRAS, HS3ST3A1, HSBP1L1, HSD17B12, HSD17B8, HSD3B7, HSDL2, HSPA12A, HSPA4, HSPB1, HSPB2, HSPD1, HSPE1, HSPH1, HTATIP2, HTATSF1, HTRA1, HYAL2, HYCC1, HYI, IARS1, ICMT, IDH1, IDI1, IDS, IFI16, IFI27L1, IFI27L2, IFIT3, IFITM3, IFNGR1, IFT25, IFT38, IFT46, IFT88, IGFBP6, IGSF8, IL15RA, IL18, IL32, IL6ST, ILF3, IMMT, IMPA2, IMPACT, IMPDH1, ING5, INPP5K, INTS13, INTS15, IPO5, IQCB1, IQCE, IRF3, IRX5, ISYNA1, ITFG1, ITGB1BP1, ITPK1, ITPR2, ITPRIPL2, ITSN1, JAGN1, JMJD1C, JOSD1, JOSD2, JTB, JUND, KANSL2, KATNA1, KATNAL1, KATNB1, KATNBL1, KAZN, KCNIP1, KCNJ15, KCNJ16, KCNK3, KCNMA1, KCNS3, KCTD10, KCTD3, KCTD4, KDM5B, KDSR, KEAP1, KIF20A, KIF23, KIF2A, KIF2C, KIF9, KIFC3, KLF13, KLHDC2, KLHL5, KMT5B, KPNA3, KPNA4, KPNB1, KRABD4, KRCC1, KRT7, KRT80, KXD1, KYAT3, L3HYPDH, LACTB, LAP3, LAPTM4A, LAPTM4B, LARP1B, LARP6, LARP7, LARS1, LDAF1, LDHB, LDOC1, LEPROT, LGMN, LHFPL6, LIMA1, LIMD2, LIMS1, LIN37, LIPA, LIPC, LITAF, LMCD1, LMNA, LMO4, LOC128125822, LONP1, LPGAT1, LPIN2, LPP, LRATD2, LRG1, LRP10, LRRC41, LRRC42, LRRC57, LRRC58, LRRC61, LRRC8B, LRRC8D, LRRFIP1, LRRFIP2, LRRN4, LSM1, LSM14A, LSM2, LSM4, LSR, LUZP1, LY6E, LYPD1, LYPLA2, LYRM1, LYRM4, LYRM9, LZTS2, MACIR, MACO1, MACROD1, MACROH2A1, MAD2L2, MAF1, MAFF, MAGED1, MAGED2, MALT1, MAP2K1, MAP2K2, MAP3K20, MAP3K7CL, MAP4K3, MAP4K5, MAPK12, MAPKAPK2, MAPRE2, MARCKS, MAST2, MAT2B, MATR3, MAZ, MBD2, MBD4, MBOAT7, MBTPS1, MBTPS2, MCCC2, MCFD2, MCRIP2, MCTS1, MCUR1, MDFIC, MDH1, MDM2, MDP1, ME1, ME2, ME3, MEA1, MECP2, MED16, MED20, MED30, METAP2, METTL16, METTL21A, METTL25B, METTL8, MGAT1, MGAT4B, MGLL, MGMT, MID1, MID1IP1, MIEF1, MIEF2, MIER1, MIF4GD, MIOS, MKNK2, MKRN1, MLF2, MLH1, MLLT10, MLLT11, MLLT3, MLST8, MMGT1, MMP24, MON1B, MORC4, MORF4L1, MORF4L2, MOSPD1, MOSPD3, MPC1, MPPE1, MRAS, MRPL13, MRPL20, MRPL24, MRPL3, MRPL51, MRPS28, MRPS33, MRTFA, MSANTD3, MSI2, MSMO1, MSN, MSRB1, MT1F, MTA3, MTCH2, MTDH, MTFR1, MTG1, MTIF2, MTIF3, MTMR2, MTMR6, MTPN, MUTYH, MVB12A, MVK, MVP, MXD3, MXI1, MYADM, MYBL1, MYBL2, MYC, MYG1, MYH9, MYL12B, MYL9, MYO1C, MYO5B, MYOF, N4BP2L2, NAA38, NAA50, NAA60, NAGA, NAGK, NAGPA, NAMPT, NAP1L1, NAP1L4, NAPG, NARF, NAT1, NAT14, NBN, NCLN, NCOA4, NDC1, NDC80, NDFIP2, NDN, NDST1, NDUFA2, NDUFB2, NDUFB6, NDUFS5, NECTIN2, NEDD8, NEK2, NEK6, NELFE, NET1, NETO2, NEU1, NEXN, NF2, NFAT5, NFE2L1, NFKBIL1, NFU1, NFYC, NHEJ1, NHERF1, NHSL3, NIBAN1, NIBAN2, NIFK, NINJ1, NIP7, NKAP, NMB, NME2, NME3, NMI, NMRK1, NNMT, NOAZFP, NOC3L, NOCT, NOL3, NONO, NOSIP, NPC2, NPDC1, NPTN, NQO2, NR1D2, NR2C1, NR2C2AP, NR2F2, NR3C1, NRBP1, NRDC, NREP, NRG1, NRP2, NSA2, NSDHL, NSMCE3, NSMCE4A, NSUN5, NT5C, NT5C3A, NTAQ1, NUAK1, NUCB2, NUDCD2, NUDT1, NUDT18, NUDT21, NUDT3, NUDT9, NUF2, NUFIP2, NUP42, NUP58, NUP62, NUPR1, NXPE3, NXPH4, NXT1, OARD1, OCIAD1, OCIAD2, ODF2L, OGA, OLA1, ORC4, ORMDL1, ORMDL2, ORMDL3, OSBPL1A, OSBPL8, OSER1, OSGEP, OSGIN2, OXCT1, OXR1, P3H2, P4HA2, PABPN1, PACSIN2, PACSIN3, PAF1, PAFAH1B3, PAGR1, PAICS, PAIP1, PAIP2, PAK1, PAK2, PAK3, PALB2, PALLD, PALS2, PAM16, PANK2, PAOX, PARD3, PARD6B, PARP12, PARP3, PARP6, PATJ, PAWR, PCBP1, PCBP2, PCED1A, PCGF3, PCGF6, PCM1, PCMTD1, PCNA, PDCD6, PDCD7, PDCL3, PDE6D, PDF, PDIA4, PDLIM1, PDLIM5, PDPK1, PDXDC1, PDZD8, PDZK1, PDZK1IP1, PEA15, PELI1, PELO, PEMT, PERP, PEX16, PEX2, PFN1, PGAM1, PGAM5, PGAP2, PGAP4, PGRMC1, PGRMC2, PHACTR4, PHB2, PHF19, PHF3, PHLDA3, PHLDB2, PHYKPL, PIAS3, PIBF1, PICALM, PIGF, PIGM, PIGV, PIGX, PIH1D1, PIM1, PIMREG, PINX1, PIP4K2A, PIP4P2, PIR, PISD, PJA2, PKM, PKN2, PKNOX1, PKP4, PLA2G12A, PLA2G15, PLAA, PLAAT3, PLAAT4, PLAUR, PLCB4, PLEKHA1, PLEKHA3, PLEKHA4, PLEKHA5, PLEKHB2, PLEKHO1, PLIN3, PLLP, PLOD2, PLP2, PLPBP, PLPP1, PLSCR1, PMP22, PMVK, PNPLA2, PNPLA4, PNPLA8, PNPO, POGK, POGLUT2, POGLUT3, POLR1H, POLR2H, POLR3D, POLR3G, POLR3H, POM121C, POP7, PPARD, PPARG, PPIG, PPIL1, PPIP5K2, PPM1D, PPP1CB, PPP1R14B, PPP1R16A, PPP1R18, PPP1R35, PPP1R3B, PPP1R3D, PPP2R5A, PPP3CC, PPP4R2, PRAME, PRDX6, PRIM1, PRKAA2, PRKAB2, PRKAR1B, PRKCE, PRKCI, PRKRIP1, PRPF18, PRPF19, PRPF6, PRPSAP1, PRR14L, PRR5, PRRC1, PRRC2A, PRRC2C, PRSS23, PSENEN, PSIP1, PSMA6, PSMB8, PSMB9, PSMC3, PSMC5, PSMC6, PSMD3, PSMG1, PSMG3, PSPH, PSRC1, PTBP1, PTGES3, PTGR1, PTGR2, PTK2, PTMS, PTOV1, PTPA, PTPN14, PTPN18, PTPN6, PTPRE, PTPRJ, PTPRO, PTTG1IP, PURA, PUS1, PUS7, PWP1, PYCR2, PYGB, PYGL, PYGO2, QDPR, QRSL1, R3HDM2, RAB11A, RAB11FIP1, RAB11FIP2, RAB13, RAB18, RAB1A, RAB21, RAB27A, RAB2A, RAB32, RAB34, RAB35, RAB38, RAB3B, RAB42, RAB4A, RAB5A, RABEP1, RABEPK, RABGEF1, RAC1, RAD23B, RAD51D, RAI14, RALA, RALB, RALBP1, RALY, RANBP1, RAP1A, RAP1GDS1, RAPGEF3, RASSF1, RASSF2, RASSF6, RB1, RBBP8, RBCK1, RBFOX2, RBIS, RBM25, RBM26, RBM27, RBM4, RBM43, RBM8A, RBMS1, RC3H2, RCAN3, RCC1, RCC1L, RCCD1, RCN2, RDH11, REEP5, RELA, RELL1, REST, RETREG1, RFK, RFXANK, RGS5, RHBDD2, RHBDD3, RHEB, RHOBTB1, RHOBTB3, RHOD, RHOF, RHOG, RHOT1, RILPL2, RIN2, RIPOR1, RIT1, RITA1, RLIG1, RMDN1, RNASEH2A, RNF126, RNF13, RNF138, RNF139, RNF14, RNF146, RNF149, RNF167, RNF168, RNF182, RNF20, RNF213, RNF41, RNF5, RNF6, RNH1, RNLS, RNPS1, ROCK1, RPA3, RPAP3, RPIA, RPL5, RPN2, RPP14, RPP25, RPP38, RPS24, RPS27L, RPS4X, RPS6KB2, RPS7, RRAGA, RRAGD, RRAS2, RRBP1, RRM1, RRP1B, RRS1, RSRC1, RSU1, RTL8C, RTN4, RUFY1, RUNX2, RWDD1, RWDD3, RXYLT1, S100A10, S100A11, S100A13, S100A16, S100A2, S100A6, SAC3D1, SAE1, SAMD11, SAMM50, SAPCD2, SAR1A, SARAF, SAV1, SBDS, SC5D, SCAF11, SCAMP1, SCAMP3, SCAND1, SCAP, SCARB1, SCARB2, SCHIP1, SCO2, SCOC, SDC1, SDF4, SDR39U1, SEC11A, SEC14L1, SEC23B, SEC23IP, SEC31A, SEC61B, SEC61G, SEC63, SECISBP2L, SELENOH, SEMA4B, SENP6, SEPHS1, SEPTIN11, SEPTIN6, SEPTIN8, SEPTIN9, SERP1, SERPINB1, SERPINB6, SERPINB8, SERPINH1, SET, SF1, SF3B5, SFRP4, SFXN1, SFXN2, SFXN3, SFXN4, SGF29, SGSH, SH3BP4, SH3GLB1, SH3GLB2, SH3KBP1, SHB, SHC1, SHISA9, SHMT1, SHTN1, SIAH1, SIL1, SINHCAF, SIPA1L2, SIRPA, SIRT1, SKA1, SKAP2, SKP1, SLAIN2, SLBP, SLC10A3, SLC16A4, SLC22A2, SLC25A1, SLC25A11, SLC25A14, SLC25A26, SLC25A33, SLC25A38, SLC26A2, SLC29A1, SLC29A3, SLC2A4RG, SLC2A6, SLC2A8, SLC30A1, SLC33A2, SLC35A2, SLC35A5, SLC35B3, SLC35B4, SLC35C1, SLC35F2, SLC35F5, SLC36A4, SLC38A1, SLC39A10, SLC39A3, SLC39A4, SLC3A1, SLC3A2, SLC41A1, SLC41A2, SLC44A3, SLC4A2, SLC50A1, SLC52A2, SLC61A1, SLC66A3, SLC67A1, SLC71A2, SLC9B2, SLC9D1, SLCO3A1, SLTM, SMAD2, SMAD3, SMARCA4, SMARCAL1, SMARCD1, SMCHD1, SMCO4, SMIM10, SMIM14, SMIM20, SMIM3, SMNDC1, SMOX, SMU1, SMYD2, SNAI2, SNAP29, SNAP47, SND1, SNRPA, SNRPD3, SNRPE, SNRPN, SNTA1, SNU13, SNX10, SNX11, SNX12, SNX27, SNX3, SNX5, SNX9, SOCS5, SORBS2, SORBS3, SORD, SP110, SP140, SPAG1, SPART, SPATA33, SPATS2, SPATS2L, SPCS1, SPECC1, SPG21, SPHK1, SPINT2, SPIRE1, SPOCK1, SPOP, SPPL3, SPRYD7, SPSB2, SPTBN1, SPTLC2, SPX, SQLE, SQOR, SQSTM1, SRD5A1, SRPK2, SRRM1, SRSF11, SRSF8, SS18, SSB, SSBP1, SSBP4, SSPN, SSR4, SSRP1, SSU72, STAG1, STAM, STARD3, STARD3NL, STARD7, STAT3, STAU1, STC2, STING1, STK25, STK32C, STMN3, STRADB, STRN3, STT3A, STX10, STX2, STX3, STX4, STYXL1, SUFU, SUGT1, SULT1A1, SULT1C2, SULT1C4, SUMO2, SUMO3, SUPT3H, SUPT5H, SUPT7L, SURF6, SUZ12, SVBP, SVIL, SVIP, SYF2, SYNCRIP, SYS1, SYTL2, TACO1, TAGLN2, TANK, TARS1, TBC1D12, TBC1D22A, TBC1D5, TBL1X, TBL1XR1, TBL2, TBPL1, TCAIM, TCEA1, TCEAL1, TCEAL3, TCEAL8, TCEANC2, TCF25, TCN2, TCP1, TEAD1, TEAD4, TEDC1, TERF2IP, TEX30, TFB2M, TFE3, TFG, TFPT, TGFB1, TGFBR2, TGIF1, TGIF2, THAP1, THAP6, THAP7, THAP8, THEM6, THOC3, THRAP3, THUMPD1, TIPARP, TIPIN, TIPRL, TJP1, TK2, TLCD3A, TLCD4, TLE1, TLE5, TLL2, TLNRD1, TM4SF18, TM4SF19, TM4SF4, TM9SF1, TM9SF2, TMBIM1, TMCO1, TMED1, TMED3, TMED7, TMEM106B, TMEM109, TMEM123, TMEM139, TMEM14B, TMEM14C, TMEM165, TMEM170A, TMEM177, TMEM18, TMEM184B, TMEM185B, TMEM192, TMEM205, TMEM208, TMEM230, TMEM243, TMEM250, TMEM263, TMEM265, TMEM37, TMEM41A, TMEM43, TMEM45A, TMEM50A, TMEM59, TMEM63B, TMEM65, TMEM70, TMEM86A, TMEM92, TMEM9B, TMOD3, TMTC4, TMUB1, TMUB2, TMX4, TNFRSF10B, TNFRSF19, TNFRSF1A, TNFRSF21, TNFSF12, TNFSF13, TNIK, TNIP1, TNPO1, TNPO3, TNS3, TOLLIP, TOMM20, TOMM7, TOP1, TOP6BL, TOR1AIP1, TOR1AIP2, TP53BP2, TP53I13, TP53I3, TPD52L1, TPGS2, TPR, TPRA1, TPST1, TRA2A, TRA2B, TRAF3IP2, TRAK2, TRAM1, TRAPPC12, TRAPPC2, TREX1, TRIB3, TRIM16, TRIM26, TRIM27, TRIM37, TRIM38, TRIM4, TRIM44, TRIM59, TRIP12, TRIQK, TRMT1, TSC22D1, TSEN34, TSKU, TSLIG3A, TSPAN1, TSPAN12, TSPAN3, TSPAN4, TSPAN6, TST, TSTD3P, TTC39A, TTYH3, TUBA1A, TUBB4A, TUBGCP2, TULP3, TUSC3, TUT4, TWF1, TWSG1, TXLNA, TXN, TXN2, TXNDC11, TXNL4B, TXNRD1, TXNRD2, TYMP, TYMS, TYSND1, TYW1, TYW3, UAP1, UBAC1, UBAC2, UBAP2L, UBE2A, UBE2B, UBE2C, UBE2D1, UBE2D2, UBE2D3, UBE2E1, UBE2E3, UBE2G1, UBE2G2, UBE2H, UBE2J1, UBE2K, UBE2L6, UBE2M, UBE2Q1, UBE2Q2, UBE2R2, UBE2Z, UBE3A, UBIAD1, UBL3, UBL5, UBQLN1, UBTF, UBXN1, UBXN2A, UBXN4, UCK2, UFD1, UGCG, UGDH, UGP2, UGT1A9, UGT2A3, UGT2B7, UHRF1, ULK4, UNG, UNKL, UPF3A, UPP1, UQCC1, UQCC2, UQCC3, UQCC5, UQCRC2, UQCRH, URI1, UROD, UROS, USE1, USO1, USP1, USP12, USP14, USP16, USP33, USP48, VAPA, VASP, VAT1, VCAN, VDAC3, VEPH1, VEZT, VGLL4, VKORC1, VMA21, VOPP1, VPS29, VPS35L, VPS37C, VPS4B, VSIR, WARS1, WASHC2A, WASHC5, WASL, WDFY1, WDFY2, WDR13, WDR45, WDR5, WDR55, WDR77, WDR82, WDR83, WHR1, WLS, WNT2B, WRNIP1, WSB2, WTAP, WWC1, XPO6, XPO7, XPOT, YAF2, YARS1, YARS2, YBEY, YIF1A, YIF1B, YIPF5, YME1L1, YPEL5, YTHDF2, YWHAG, YWHAH, YWHAQ, YWHAZ, YY1, YY1AP1, ZBED3, ZBTB35, ZBTB38, ZBTB44, ZC3H11A, ZCCHC9, ZDHHC5, ZFAND2A, ZFAND5, ZFAND6, ZFP91, ZFPL1, ZFR, ZFTRAF1, ZMAT3, ZMYM4, ZMYM6, ZMYND11, ZMYND8, ZNF106, ZNF121, ZNF138, ZNF146, ZNF250, ZNF274, ZNF302, ZNF317, ZNF32, ZNF33A, ZNF444, ZNF524, ZNF620, ZNF622, ZNF639, ZNF655, ZNF668, ZNF672, ZNF675, ZNF688, ZNF706, ZNF875, ZNG1A, ZP3, ZZZ3
